Source: Rummagene, which extracts columns of genes from supplementary tables. Genes are given as human symbols even where the study used another organism, and not in the table's order.

Genes (32): AR CDK5 ABCG2 PDGFRA GSK3A CDK1 PDGFRB CDK6 CDK3 TLR9 MAPK10 CCR2 MAPK9 FLT4 CDK4 FLT1 KDR MAPK8 MAPK11 ESR1 CCNB1 FLT3 CYP19A1 MAPK14 CCR5 LDLR CDK2 SNCA GSK3B ESR2 F2 MAPT
Column: medscimonit-24-5668.nxml--Gene_name
Caption: betweenness,” “closeness”, and “K value”. There were 195 major hubs, including 32 Qingdai targets (**Table 3**)  The 32 major targets information of QingdaiMAPK8ESR1MAPK14CDK2KDRCDK4ARF2CDK1GSK3BPDGFRBMAPK9CCNB1MAPK11FLT3CDK6FLT1TLR9CDK5CCR5SNCALDLRESR2GSK3ACYP19A1PDGFRAMAPK10CCR2CDK3MAPTABCG2FLT4

Paper: PMC6106618
